Paper: PMC11849126
Gene lists read by software from the paper's tables and supplementary files (Rummagene). Names were converted to human gene symbols, whatever the organism studied; row order is not kept.

Column: mmc1.docx-0-Gene
Genes (12): GDPD5, GPCPD1, LYPLA1, LYPLA2, LYPLAL1, PLA2G15, PLA2G4C, PLD1, PLD2, PNPLA8, SLC22A2, SLC5A7
